Source: Rummagene, which extracts columns of genes from supplementary tables. Genes are given as human symbols even where the study used another organism, and not in the table's order.

Genes (10): MMP9 AKT1 CASP3 TNF PTGS2 JUN IL6 CXCL8 TP53 MAPK8
Column: GRP2022-4745042.nxml--Gene_symbol; GRP2022-4745042.nxml--Target
Caption: TNF, TP53, JUN, PTGS2, CXCL8, MAPK8, MMP9, and CASP3. The results are shown in **Table 4**  Molecular docking parameters and results of ten key targets with quercetinTNFIL6PTGS2TP53CXCL8MAPK8CASP3JUNAKT1MMP9

Paper: PMC9005278
